Paper: PMC3979886
Source: Rummagene, which extracts columns of genes from supplementary tables. Genes are given as human symbols even where the study used another organism, and not in the table's order.

Column: adip-3-97.nxml--Chemokines
Caption: chemokines and confirmed their downregulation during adipogenesis using qRT-PCR with specific primers (Fig. 1B; **Table 1**)  Table 1. Primers used in qRT-PCR analysisCCL2CCL6CCL7CCL8CXCL1CXCL5CXCL12CXCL13CXCR2CXCR7β-actin
Genes (9): CXCL13 CXCL5 CXCL12 CCL7 CXCR2 CXCL1 ACKR3 CCL8 CCL2
